Gene lists read by software from the paper's tables and supplementary files (Rummagene). Names were converted to human gene symbols, whatever the organism studied; row order is not kept.

Genes (7): CHRNA5, GPC5, NAALADL2, RHOD, RNF212B, TRAM1L1, VPS13B
Column: v2.xml-Table_2-Previously_reported_locus

Paper: PMC12461003
